Paper: PMC6053177
Source: Rummagene, which extracts columns of genes from supplementary tables. Genes are given as human symbols even where the study used another organism, and not in the table's order.

Column: pone.0200680.s007.xlsx-Up-regulated_proteins-Symbol_Name
Caption: analysis, with 143 (2.68%) up-regulated and 246 (4.61%) were down-regulated under weaning stress conditions (**S3 Table**)  The different expressed proteins of the intestine.(XLSX)  Click here for additional data file
Genes (109): PPA1 ATP5MK LMO7 CAST NMI DUSP3 FAU PTGR1 SLMAP EWSR1 CD2AP EPS8L2 OCIAD2 MRPS35 SMPDL3A DUT NDUFA5 HSD17B11 MAOA PUS7 C1QBP GSTA1 CMPK1 ACOT13 FBL SNRPB2 GSDME CKMT1B OAS2 ADRM1 GPX2 TAP1 TIMM44 SULT1A1 CBX3 EPPK1 EPHX2 MRPL4 PSMB4 ASPN RPS14 SPATS2L PSMB3 CAPRIN1 EZR RPL7A H2AZ1 PPIL3 PLS1 SFN CAPG ACAA1 FAM114A1 CLIC2 NCAPD2 KRT8 MRPL11 LGALS3 YBX1 LASP1 ACBD5 SHMT1 SCAF8 CAVIN2 GNL3 TIMM50 DSTN ANXA13 S100A4 BANF1 SCG2 AIMP1 AP1G1 S100A10 MAP2K2 PRELP GCLC RPL10 WARS1 ADA EXOSC4 IFIT1 SOD2 TAP2 EIF4B BCL2L15 ENOPH1 MYO1A ISG20 NHERF1 GNLY SMARCC2 PDZK1 IFIT3 MRPS27 SNRPB RPL18A UTP14A RPL14 CAV1 TRIM15 RPL23A CSTB MMUT MRPL44 LAP3 ANP32E RPA2 UGT8

Column: pone.0200680.s007.xlsx-Down-regulated_proteins-Symbol_Name
Genes (196): PLOD1 RBM22 POGLUT1 CFB STAT6 GLRX INPP5D BNIP1 CFH C9 DOCK8 MPO FN1 ATXN10 DCTN4 FKBP10 ACSL3 S100A12 VIM NHERF4 SLC39A14 NCSTN SLC9A3 ACOX3 TXNDC5 PCK1 MNAT1 PFDN2 C4A PDE5A STX6 CTSB TTR ALOX5 NAPRT BLVRA FHL2 CA2 EML2 TMX1 FKBP15 RETN CD81 ITIH5 GC ACBD3 RNASE2 MYO1B ISY1 M6PR ALDH1A3 CNN2 DOCK5 VWA5A CALU NMRAL1 CDIPT GM2A APOA1 MXRA5 ACACA CPPED1 GNL1 DECR1 CEL MYO18A SDS VCAN ENPEP FCGRT ASS1 CPNE1 HK3 FGB NANS GRB2 RBP1 PDXDC1 SREK1 NQO2 TPP1 IBA57 ITGB2 CLEC3B CYBB SERPINF1 CCL2 NCF4 FSCN1 MIF GNB4 DTX3L CORO7 CLU PEA15 HMOX1 SDCBP GPS1 GAA NCKAP1L CSN2 HEBP1 CP COG4 FHIT IGF2R ITIH2 STK10 HMGB3 CD74 DOCK7 GATM C7 RAB5B CHGA TMTC3 CANT1 SOD3 SDF4 CROT PKN2 PLIN3 DYM PPT1 MATR3 RPRD1B TMED2 GNAI2 RBP2 EPS15L1 NDUFA11 RAC2 EPS8 S100A11 EML3 METAP1 LNPEP CTPS1 TFRC ZCCHC3 POSTN QTRT2 CD1D CTR9 CAMK1 CFI ITGAM SPON1 ALDH5A1 ADIPOQ NAAA PGLYRP1 BPHL AIF1 APOH TWF2 DCP1B UBE3C PYGM AGPS PTGFRN SORD ANXA1 AOC3 MAPKAPK2 HMGCS2 COPS3 APOA2 NAGLU PDIA6 HPX CKAP4 RCN1 CRTAP MRC2 PHGDH HSPA4L RNF20 OSTC ME2 RBP4 CA3 C3 GALNS PRPSAP1 GMFG SERPINC1 DOCK2 PSAP GLO1 FGA AGL P4HA1 REG4 ACSS3 FABP4

Column: pone.0200680.s005.xlsx-Sheet1-TableS1_The_qPCR_primers_used_for_verification_of_the_differentially_expressed_genes_of_the_intestine
Caption: Ltd. The genes and their primer sequences used for qRT-PCR analysis are listed in **S1 Table**  The qPCR primers used for verification of the differentially expressed genes of the intestine.(XLSX)  Click here for additional data file
Genes (6): CROT PCK1 CAVIN2 CALU APOA2 GAPDH
